Paper: PMC8035447
Source: Rummagene, which extracts columns of genes from supplementary tables. Genes are given as human symbols even where the study used another organism, and not in the table's order.

Column: BRB3-11-e02075-s001.docx-4-
Caption: and remitted MDD (rMDD; n = 7), according to the results of M.I.N.I. (Table **S1**)  Supplementary Material  Click here for additional data file
Genes (9): ELOVL1, ELOVL2, ELOVL3, ELOVL4, ELOVL5, ELOVL6, ELOVL7, SCD, SCD5
